Paper: PMC12903674
Source: Rummagene, which extracts columns of genes from supplementary tables. Genes are given as human symbols even where the study used another organism, and not in the table's order.

Column: 12967_2025_7551_MOESM1_ESM.docx-2-Genes
Genes (5): CD163, CD86, IL10, IL6, PVR
